Paper: PMC2212576
Source: Rummagene, which extracts columns of genes from supplementary tables. Genes are given as human symbols even where the study used another organism, and not in the table's order.

Column: ar2311.nxml--Gene
Caption: The candidate genes SPINT1, SRPX, APOD, RGC**3**  Predicted SOX9 binding sites in candidate genesaAPODGAPDHRGC32SPINT1SRPX
Genes (5): RGCC SRPX SPINT1 GAPDH APOD
